Paper: PMC11568062
Gene lists read by software from the paper's tables and supplementary files (Rummagene). Names were converted to human gene symbols, whatever the organism studied; row order is not kept.

Column: MGG3-12-e2123.nxml-TABLE_1-Gene
Genes (11): SGCG OMD CLCN1 ATP2A1 SYNE2 COL6A3 MICU1 SGCB CHRND FKTN SH3TC2

Column: MGG3-12-e2123.nxml-TABLE_4-Gene
Genes (20): DYSF POMT2 LMNA SGCG DNAJB6 CAPN3 SGCA CAV3 COL6A3 CHKB SYNE2 TMEM43 FKTN SGCB LDB3 EMD SYNE1 PLEC SGCD LAMA2

Column: MGG3-12-e2123.nxml-TABLE_12-Gene
Genes (7): PLEC TMEM43 SYNE2 LAMA2 FLNC ANO5 SYNE1

Column: MGG3-12-e2123-s001.docx-0-ACTA1
Genes (12): BIN1 B4GAT1 CHKB CAV3 BAG3 B3GALNT2 CNTN1 POPDC1 CCDC78 CFL2 CAPN3 ANO5

Column: MGG3-12-e2123-s001.docx-0-COL12A1
Genes (12): DYSF DNAJB6 DAG1 CRYAB DNM2 DES EMD COL6A3 FHL1 COL6A2 DMD COL6A1

Column: MGG3-12-e2123-s001.docx-0-FKRP
Genes (12): GMPPB FLNC KLHL40 CRPPA ITGA7 FKTN GNE ISCU KBTBD13 KLHL41 HNRNPDL HNRNPA2B1

Column: MGG3-12-e2123-s001.docx-0-LAMA2
Genes (12): MYF6 MYH2 MEGF10 LARGE1 LMNA MYH7 LIMS2 LDB3 LMOD3 MTM1 LAMP2 MYOT

Column: MGG3-12-e2123-s001.docx-0-NEB
Genes (12): POMK SELENON SGCA POMGNT1 POMGNT2 SGCB POMT1 RYR1 PLEC POMT2 PABPN1 POGLUT1

Column: MGG3-12-e2123-s001.docx-0-SGCD
Genes (12): TNNT1 SMCHD1 TNPO3 RXYLT1 TCAP SPEG TOR1AIP1 SGCG TMEM43 SYNE2 TPM2 SYNE1

Column: MGG3-12-e2123-s001.docx-1-AARS1
Genes (29): ACAD9 AMPD1 ACVR1 ACTC1 AIFM1 AGL AKR1B1 ACTN2 ABCC9 ALPK3 ALS2 ALG13 ALG14 ADSS1 ACTA1 AGRN AMPD2 AFG3L2 ABHD5 ACTG2 AKAP9 ANKRD1 ANK2 AARS2 ALG2 ANG ALDH3A2 ACADVL ALDH18A1

Column: MGG3-12-e2123-s001.docx-1-ANO10
Genes (29): AP4M1 ATXN1 AP4E1 B3GALNT2 ATM ATXN3 APTX ANO5 ATP7A ARL6IP1 ASAH1 ATXN7 ATP2A1 ASCC1 B4GALNT1 AR ATP13A2 AP5Z1 ATXN2 B3GNT6 AP4B1 ATP1A1 ATL1 ATG5 ANXA11 ATL3 AP4S1 ARHGEF10 ATXN10

Column: MGG3-12-e2123-s001.docx-1-B4GAT1
Genes (26): BAG3 CAPN3 CACNA1C CACNA1S CCT5 BEAN1 CACNA1G CAVIN4 CACNB4 CALR3 CALM2 CASQ2 CACNB2 POPDC1 CAV3 BIN1 CAPN1 CCDC78 BICD2 CAVIN1 CFL2 CACNA1A CASQ1 CCDC88C BSCL2 CALM1

Column: MGG3-12-e2123-s001.docx-1-CHAT
Genes (29): COL13A1 CHRNG CLN3 CHRNA1 CPT2 CHRND CHKB CHCHD10 CSRP3 COL25A1 COLQ CHMP2B CHRNE COL12A1 CLTCL1 CRPPA CNTN1 COA7 COL6A1 CTDP1 COL6A3 CLCN1 COX15 CHRNB1 CNBP CNTNAP1 COX6A1 CRYAB COL6A2

Column: MGG3-12-e2123-s001.docx-1-CTNNA3
Genes (29): DCAF8 DRG1 DPM3 DDHD1 DNMT1 DGUOK DSC3 DGAT2 CYP2U1 DAG1 CWF19L1 DES DNM2 DMD CYP7B1 DCTN1 DOK7 DPM2 DMPK DSC2 DPAGT1 DOLK DNAJB2 DHTKD1 DPM1 DSP DNAJB6 DSG2 DDHD2

Column: MGG3-12-e2123-s001.docx-1-DST
Genes (29): DTNA ENO3 F3 DYSF DYNC1H1 FAAH ETFA EXOSC3 EMD ERBB4 ERLIN2 FARS2 EYA4 ENTPD1 ERCC2 ERLIN1 ETFDH DUX4 FASTKD2 FBLN5 FA2H ELOVL5 FAM111B ELOVL4 EEF2 ETFB EGR2 ERBB3 EXOSC8

Column: MGG3-12-e2123-s001.docx-1-FBXO38
Genes (29): GNE GJB3 FIG4 GBA2 GLUD2 GMPPB FKRP FHL1 FLVCR1 GFER GFPT1 FGD4 FUS FXN FGF14 GLE1 GAA GAN GJB1 GNB4 FLNA FLNC GJC2 GJA5 GBE1 FLAD1 FKTN GATAD1 GDAP1

Column: MGG3-12-e2123-s001.docx-1-GOLGA2
Genes (29): INF2 IGHMBP2 HRAS ILK HACD1 GPT HSPD1 HK1 GRID2 HOXD10 HINT1 HCN4 GPD1L HOOK1 HNRNPA1 HNRNPA2B1 HSPG2 HSPB8 IFRD1 HEXB HSPB1 HSPB3 HNRNPDL GRM1 IBA57 INPP5K GOSR2 GYS1 GYG1

Column: MGG3-12-e2123-s001.docx-1-ISCU
Genes (29): KIF5A L1CAM KLHL41 KCNE2 KIF21A ITGA7 ITPR1 KIF1A JUP KCNQ1 KCNJ2 KCNH2 KLHL40 KIF1C KCND3 KCNJ5 JPH2 KCNA1 KLHL9 KCNA5 LAMA2 LAMA3 KCNJ18 KBTBD13 KIF1B KY KCNE3 KCNC3 KCNE1

Column: MGG3-12-e2123-s001.docx-1-LAMA4
Genes (29): LRSAM1 MIB1 MORC2 MFN2 LPIN1 MAP3K20 MATR3 LAMB2 LAMC1 MME LAMA5 MEGF10 MED25 LDHA MPZ LAMP2 MAG LAS1L MICU1 LMNA LIMS2 LDB3 MARS2 LRP4 LITAF MARS1 MAK LARGE1 LMOD3

Column: MGG3-12-e2123-s001.docx-1-MRE11
Genes (29): MSTN MTPAP MYH8 MRPL3 MUSK MYMK MYO9A MTM1 MYL2 MTMR2 MYBPC1 MSTO1 MYLK2 MYBPC3 MYH7 MRPL44 MYF6 MYOZ2 MYL3 MYL4 MYH6 MYH3 MYOT MTO1 MYPN MTMR14 NAGLU MYH2 MYO18B

Column: MGG3-12-e2123-s001.docx-1-NDRG1
Genes (29): PEX7 NDUFAF1 OPTN NUP155 PGK1 PGM1 NEK1 NEFH PHYH PDYN NOP56 NPPA OPA1 PIEZO2 PFKM NEB NGF ORAI1 NEFL PHOX2A PFN1 NEXN PABPN1 PHKA1 PGAM2 NTRK1 NT5C2 PDK3 NIPA1

Column: MGG3-12-e2123-s001.docx-1-PIP5K1C
Genes (29): PLP1 PNPLA2 PLN PRDM12 PMP2 POLG PRX PRKCG PNKP PNPLA6 PRPS1 PKP2 PLEKHG5 PLEC PPP2R2B POMGNT1 POMK PRPH POGLUT1 PMP22 PNPLA8 POMT1 POLG2 POMGNT2 PREPL PRDM16 PRUNE1 PRKAG2 POMT2

Column: MGG3-12-e2123-s001.docx-1-PSEN1
Genes (29): RBM20 RAPSN PSEN2 RNF216 RNH1 PTRH2 PYGM RBCK1 RETREG1 RYR1 RRM2B RAB7A RYR3 PUS1 RYR2 RNASEH1 RTN2 PXMP2 RUBCN REEP1 RXYLT1 RAF1 SBF1 SBF2 RPH3A PYROXD1 RNF170 SACS RBM7

Column: MGG3-12-e2123-s001.docx-1-SCN11A
Genes (29): SCN2B SELENON SGCG SLC25A1 SDHA SCO2 SLC25A20 SCN1B SCN4A SLC25A4 SLC22A5 SLC18A3 SCN3B SCYL1 SCN5A SGCA SLC1A3 SLC12A6 SIL1 SCN9A SGCB SLC16A1 SIGMAR1 SGCD SCN4B SGPL1 SGCE SH3TC2 SETX

Column: MGG3-12-e2123-s001.docx-1-SLC25A42
Genes (29): SMN1 SLC25A46 SPG7 SNTA1 SUCLA2 SPG11 SPTBN4 SLC33A1 SNAP25 SMCHD1 SQSTM1 SPTLC2 SPTBN2 SPG21 SPAST SPART STIM1 SPTLC1 SNX14 SLC52A2 SURF1 SYNE2 SYNE1 STUB1 STAC3 SPEG SLC5A7 SOD1 SLC52A3

Column: MGG3-12-e2123-s001.docx-1-SYT14
Genes (28): TDP1 TIA1 TPM1 TNNT3 TK2 TMEM240 TGM6 TMPO TNPO3 TECRL TMEM65 TNNT1 TNNT2 TGFB3 TMEM43 TNNI2 TOR1AIP1 TOR1A TPM2 TARDBP TFG TNNI3 TBP TNNC1 TDP2 SYT2 TECPR2 TCAP

Column: MGG3-12-e2123-s001.docx-1-TPM3
Genes (29): VPS37A TRIM54 TRIM63 TUBB3 VCP UBA1 UNC13B VRK1 TSFM UCHL1 TTBK2 TUBA4A TRDN VWA3B TRPC3 TRIP4 VCL VMA21 TTN TTR TRAPPC11 TRIM2 UBQLN2 VAPB TTPA VAMP1 TRPV4 TRIM32 WNK1

Column: MGG3-12-e2123-s001.docx-1-WWOX
Genes (7): YARS2 ZFYVE27 XRCC1 YARS1 ZFYVE26 WWTR1 ZFHX2

Column: MGG3-12-e2123-s001.docx-2-Gene
Genes (17): SGCD DYSF CHKB SYNE2 LDB3 COL6A3 PLEC SGCB CAPN3 CAV3 SGCG SYNE1 DNAJB6 TMEM43 LMNA EMD POMT2
